Paper: PMC9431181
Gene lists read by software from the paper's tables and supplementary files (Rummagene). Names were converted to human gene symbols, whatever the organism studied; row order is not kept.

Column: spectrum.00833-22-s0003.xlsx-PCR_neighbour_checks-Unnamed_21
Genes (17): ACKR2, ATP5PF, BAG6, C12orf57, C4A, C5, C9, CENPX, CLIC1, DIO2, DIO3, ELSPBP1, ENPP3, F2, F5, F7, HSPB8
